Paper: PMC12489044
Gene lists read by software from the paper's tables and supplementary files (Rummagene). Names were converted to human gene symbols, whatever the organism studied; row order is not kept.

Column: 41392_2025_2421_MOESM1_ESM.docx-0-Primer_name_human
Genes (12): TIMP1, P4HA1, CSF3, P4HA2, MMP2, PLOD1, PLOD3, PLOD2, TIMP2, IL11, CCN2, P4HA3

Column: 41392_2025_2421_MOESM1_ESM.docx-1-Primer_name_mouse
Genes (11): PLOD1, P4HA2, PLOD2, TIMP1, P4HA3, CSF3, PLOD3, MMP2, TIMP2, CCN2, P4HA1
